Paper: PMC7761351
Gene lists read by software from the paper's tables and supplementary files (Rummagene). Names were converted to human gene symbols, whatever the organism studied; row order is not kept.

Column: insects-11-00854.nxml--Unnamed_0
Caption: and T (average A+T content = 83.8), as typically is the case in insects (**Table 3**)  Nucleotide composition of the mitochondrial genomes of Psyttalia concolor, P. humilis and P. lounsburyi (Hymenoptera: Braconidae). PCGs–protein-coding genes. AT-skew = (A − T)/(A + T); GC-skew = (G − C)/(G + C)RegionCOX1COX2ATP8ATP6COX3ND2ND3ND5ND4ND4LND6CytBND112s rRNA16s rRNAAll PCGsAll tRNAsAll rRNAsComplete mtDNA
Genes (12): MT-ATP6 MT-ATP8 MT-CO1 MT-CO2 MT-CO3 MT-ND1 MT-ND2 MT-ND3 MT-ND4 MT-ND4L MT-ND5 MT-ND6

Column: insects-11-00854.nxml--Unnamed_10
Genes (12): AGA ASAH1 CAT DOCK11 GAA GCA GGT1 GLYAT ITGA2B SFXN1 TBX1 TGM2
